Paper: PMC9038541
Gene lists read by software from the paper's tables and supplementary files (Rummagene). Names were converted to human gene symbols, whatever the organism studied; row order is not kept.

Column: main.nxml--Upstream_Regulator
Caption: KLF, PPAR, PGC1a, RXRa (which can form heterodimers with PPARs), and FOXO transcription factors (**Table 8**)  Upstream ingenuity pathway analysis of RNA seq data comparing HFD to chowKLF15PPARGPPARAPPARDPPARGC1ARXRAFOXO1TP53
Genes (8): FOXO1, KLF15, PPARA, PPARD, PPARG, PPARGC1A, RXRA, TP53
